Gene lists read by software from the paper's tables and supplementary files (Rummagene). Names were converted to human gene symbols, whatever the organism studied; row order is not kept.

Genes (91): ACVR1B, ADCY10, ADCY2, ADCY3, ADCY7, ADRB3, AKT2, AKT3, APC2, APOA1, ATP1A3, ATP6V0D2, ATP6V1A, BCL2, BCL6, BST1, BUB1, CACNA1B, CACNA1F, CALML3, CAMK2A, CCND1, CCR5, CD47, CDK4, CHRM1, CLDN3, CLDN5, CLDN8, CNOT6, CREB3L3, CRK, CSF3, CTSD, CXCL1, DDX5, DGKK, ENO2, FGB, FGF10, FOXO1, GBP7, GNAQ, GOT2, GRB2, GRIN3A, GUSB, HRK, IFNA13, IFNLR1, ITGA11, KRAS, LTA, MAPK3, MAT2B, MED24, MITF, MYC, MYLK4, NGF, NPY, PABPC4, PECR, PFKFB1, PIK3R2, PIP4K2C, PLA2G12A, PLA2G2F, PLCB4, POLR3B, POLR3GL, PPP1CA, PPP3CA, PPP3CB, PPP3R2, PRKACB, PRKCB, PRKCQ, PRKCZ, RPL6, SDHB, SLC15A1, STK3, TICAM1, TNF, TUBA1C, TXNRD1, UBE2B, UBQLN2, UNC5A, UPF3A
Column: supp_gr.240093.118_Supplemental_Table_S5.xlsx-C-Unnamed_75
Caption: Supplemental Material

Genes (92): ABAT, ACADM, ADCY9, AKT1, AP2S1, ARHGAP17, ATF6B, ATG13, ATP1B3, AXIN2, BAAT, BMP5, BUD31, CACNA1D, CACNA1I, CACNA1S, CACNG7, CAMK2A, CAMK2G, CASP7, CCL3, CDKN1A, CLDN24, CNOT2, COL9A1, COX10, CPB1, CREB3L1, CSF3R, CSHL1, CXCL10, EPHA8, F2RL3, FBP2, FOXO1, GABRB2, GALNS, GALNT7, GANAB, GATA3, GLRA2, GRM2, HGF, HRAS, HSPA2, HTR1A, IFNGR2, IL17RE, IL4, IL4R, LAMA4, LCK, MAD2L1, MAOB, MAP2K2, MAPK1, MAPK3, MDH2, MPO, MRPL27, MYL11, MYLK4, NOB1, NRAS, NT5E, NT5M, PABPC1, PDGFA, PDGFB, PDPK1, PIP5K1A, PIP5K1C, PKMYT1, PLA2G1B, PLA2G2C, PLA2G2D, PLA2G4E, PLAU, PLB1, PLCB1, PLCG1, PLCG2, PRKACB, PRKCA, RPS6KA1, SHC3, STAM, TGFB2, UBE2L3, VAV3, WNT3, YWHAE
Column: supp_gr.240093.118_Supplemental_Table_S5.xlsx-C-Unnamed_76
Caption: Supplemental Material

Genes (84): ACSL5, ADCY3, ADCY8, AK2, AP3S1, AQP7, ARAP3, ARNT, ARPC5, ATF4, ATG101, ATP1A2, ATP1A3, ATP1A4, ATP2B3, ATP5MC2, AXL, BAD, BPNT2, CAMK1G, CAMK2B, CCNG2, CCR1, COL6A2, CPA3, CREB3L4, CS, CTLA4, CTNNBL1, CXCR5, DBF4, DCT, DLST, DNAJC5, ELAVL1, ELK4, EPO, FADD, FGF10, FXYD2, GABRR1, GADD45A, GEMIN7, GNL3, GRM5, HSPD1, HTR1B, IFNA5, ITGA2B, ITGAL, ITPR1, LDHAL6B, MAPK1, MAPK12, MAPK3, MAPK8, MOB1A, NFATC2, NRAS, NT5C3B, NXT2, PCYT2, PDGFRA, PIK3R3, PLA2G4B, PPARGC1A, PPP2R3C, PRKCA, PRKCB, PTK2B, RARA, RHEB, RND1, ROCK1, RPL27, RYR3, SOS1, SUGT1, THBD, THBS2, TPM1, UBE2N, VAV1, WNT7B
Column: supp_gr.240093.118_Supplemental_Table_S5.xlsx-C-Unnamed_77
Caption: Supplemental Material

Genes (87): ABCC4, ACSS1, ADCY2, ADCY4, ADCY8, AKT1, AKT1S1, AKT3, ANAPC5, ANTXR1, APOC3, ARPC1B, ATP1A1, BTG2, C1QB, CALML3, CD244, CD44, CLDN6, COX7B2, CRLF2, CSF1R, CUL2, FGF2, FZD4, GABRB3, GABRD, GNAI2, GNAQ, GNAS, GRB2, GRIK2, GRIN2D, GSK3B, HTR2C, ICAM1, IFNG, IL1B, IL4R, ISY1, ITPR2, KAT6A, KCNJ6, LAMTOR5, MAGI1, MAP2K1, MAPK10, MCL1, MTMR6, MYL3, NFKB1, NOP56, NOTCH4, PAK2, PCYT1A, PDE5A, PGK2, PIK3C3, PIK3CA, PIK3CD, PLA2G4A, PLA2G6, PLCB3, PLCB4, PPARGC1A, PRB1, PRKACA, PRKCG, PRKCZ, PRKN, PSAPL1, PXMP2, RDH5, RELA, ROCK2, RPS15, RXFP1, SKP2, SLC6A19, SMPD1, TCF7L1, TNF, UBA7, UCKL1, VAV2, VCAN, VPS26A
Column: supp_gr.240093.118_Supplemental_Table_S5.xlsx-C-Unnamed_78
Caption: Supplemental Material

Genes (88): ADCY3, ADCY4, ADCY6, ADCY8, ANAPC1, ATP1B3, ATP2A2, C5AR1, CACNA1F, CACNG2, CAMK2D, CD68, CLDN11, COL6A6, COX8A, CREB3L1, CREB5, CSF1, CXCL1, CXCR2, DCN, DLG3, EDNRB, EGFR, ENO1, FADD, FGF1, FGF11, FGF14, FGFR2, FIP1L1, FLT4, FOS, FPR1, GADD45A, GNAS, GNG11, GNL2, GRK2, HTR2A, IFNAR1, IGF1R, IL17RC, IL23A, IRF9, IRS2, ITGB1, ITGB3, KCNJ3, LAMB1, LAMC3, LCP2, LRAT, MAP2K6, MAPK1, MAPK10, MAPK9, MOS, MUC5B, NR1H3, PAK6, PCBP1, PDE3B, PGAM1, PIK3CA, PIK3R2, PLCB3, PLCG2, PLPP1, PNPLA7, PNPT1, POLD3, POLR3A, PPP1R14A, PPP2R5D, PRKAG2, PRKCZ, PSAT1, PTPN11, SDS, SEC61B, SESN3, SLC6A13, SMAD4, SPTLC2, STAT4, TRIP12, WNT2
Column: supp_gr.240093.118_Supplemental_Table_S5.xlsx-C-Unnamed_79
Caption: Supplemental Material

Genes (94): ABI2, ADCY4, ADCY5, ADIPOQ, ADRA1A, AKT3, ANAPC7, ATP1A4, BMPR1A, C8B, CACNB2, CALM3, CAMK2B, CBR1, CCL20, CD3G, CDC25B, CDC27, CDK2, CDKN1B, CHRM1, CHUK, CLNS1A, COL3A1, DAG1, DGKA, DHX33, EGFR, ELK1, FPR1, GABARAP, GABRA5, GNAI2, GNAI3, GNAQ, GUCY1A2, HNRNPA3, IFNK, IL1R1, IL23A, INSR, ITGB2, KCNJ5, MAP3K7, MAPK12, MAPK3, MAPK8, MRPL18, MTMR2, MYD88, MYL2, NDUFB8, NEDD4L, NF1, NFATC3, NOTCH3, NR1I4, NRAS, NRXN1, NXF1, P2RX7, PCK2, PDE9A, PGK2, PIK3CD, PIK3R1, PIK3R3, PLCG2, POLR3F, PPP2R3A, PPP2R5C, PRDX5, PRKACB, PRKCG, RAD23B, RAP1B, RDH16, RPS6KB1, RPTOR, RRAS2, SDS, SH3GL2, SLC25A31, SMAD4, TAS1R1, TGFBR1, TPP1, TUBA1A, UCK1, ULK1, VCL, WDR75, WNT3, WNT4
Column: supp_gr.240093.118_Supplemental_Table_S5.xlsx-C-Unnamed_80
Caption: Supplemental Material

Genes (91): AKT2, ARAF, ATP1A2, ATP1B3, ATP6V1B1, BIRC2, BRAF, CACNA1B, CACNA1D, CALM3, CAMK1D, CBL, CDC16, CHRNB2, CNTNAP1, COMT, CPT1C, CREB3L2, CRKL, CTNNA1, DLL3, DVL1, ENTPD4, ERN1, F12, FLT3LG, FOS, GABRR2, GNAS, GNG13, GNG2, GRM3, HEXA, HKDC1, HTR3B, IKBKB, IL11, IRAK3, ITGA10, ITGB4, JAK3, KCNJ3, KCNMB4, LAMA1, LSM1, LTBP1, MAOB, MAP2K6, MAPK1, MAPK3, MAPK8, MEP1A, MRC1, MRPS12, MSI1, MT-ND1, MTMR14, MTNR1A, MYL12B, NRAS, NUP160, ORAI1, PDGFB, PGAM1, PIK3R6, PLA2G4C, PLCB1, PLCB3, POLR3D, PPIH, PPP1CA, PPP2R1A, PRKAB2, PRKAG3, PRKCA, RAC2, RASAL1, RFXANK, RHOA, RPTOR, S1PR1, SCP2, SLC8A2, SOS2, STAT5B, STAT6, TEK, TNR, TRADD, VPS37C, YWHAG
Column: supp_gr.240093.118_Supplemental_Table_S5.xlsx-C-Unnamed_81
Caption: Supplemental Material

Genes (84): ACVR2B, ADCY2, ADCY3, ADCY8, ADIPOR2, AKT1, AKT3, ALDH1A1, AMOTL2, ARHGEF12, ATF4, CACNA1H, CAD, CASP3, CAV1, CCL5, CCNB1, CNOT10, COL4A4, COL6A2, CPSF6, CREB1, CS, CTNNA2, DDO, DGKQ, DIAPH1, EFNA2, FNIP2, GABRA2, GABRA3, GAR1, GLS, GNAL, GNAQ, GYS2, HBEGF, HDAC1, HK3, HNRNPA1, HRAS, HRH1, IL1R1, IL4R, ITPR1, ITPR3, MAP2K1, MAPK3, MC2R, NDUFA12, NLGN3, NRAS, NTNG2, NXF2, PDE3B, PDE4D, PIAS4, PIK3CA, PIK3R1, PIK3R3, PIP4K2B, PLA2G4B, PLA2G4F, PLCB1, PLCB2, PLCB4, PLPP2, PPP1CA, PRKAA1, PRKACB, PRKCD, RAC2, RAF1, SERPINB2, SLC11A2, SLC6A1, STAT6, STT3B, TGFB3, TLR6, TNF, UGT2A2, WASF1, WNT6
Column: supp_gr.240093.118_Supplemental_Table_S5.xlsx-C-Unnamed_82
Caption: Supplemental Material

Genes (84): ACER2, AGXT, AK9, AKT3, ATF2, C1QA, CACNA1A, CALM2, CALML3, CAMK2B, CCNB2, CCNB3, CDC42, CEPT1, CLN3, COL13A1, CPEB2, CREBBP, CSHL1, CTPS2, DDX6, EEF2K, EGFR, EIF4E1B, FAS, FHL2, FOXO1, GABBR1, GNAI3, GNAO1, GNG4, GP5, GRIN2C, HIBCH, HRAS, HSD3B1, HSPA2, IL13, IL1R2, IL2RA, ITCH, ITGA8, ITGB1, ITGB5, KCNJ6, MAP3K11, MAPK14, MAPK9, MAVS, MDM2, MT-CO3, NCOA3, NFKB1, NOS1, NPR2, PAPOLA, PDE4B, PDGFRA, PIKFYVE, PIP5K1A, PLCG2, PPP2R2B, PPP3CC, PPP3R2, PRKCA, PRKCD, PRKCG, PRKCZ, PTGER4, RAB11A, RAPGEF4, RBMXL2, RPLP2, SEMA6A, SERPINE1, SMAD1, SMAD4, SOS2, SYK, TNFAIP3, UCP1, XBP1, XIAP, YWHAQ
Column: supp_gr.240093.118_Supplemental_Table_S5.xlsx-C-Unnamed_83
Caption: Supplemental Material

Genes (79): ACADS, ADCY7, AKT1, ARPC5L, BAD, BID, BIRC2, CACNA1S, CALM3, CAT, CCL7, CD2, CFL2, CHRM2, CKB, CLDN4, COL24A1, COL4A6, COL9A2, CREB3, E2F5, EIF4E, FOS, FXYD2, FZD9, GADD45B, GHR, GNA12, GNAI2, GNB3, HSPA1A, IFNAR2, ITPR2, ITPR3, JUN, KLF2, KLRD1, LEF1, LPL, MAPK9, NAGLU, NFKB1, NME3, NOTCH1, OPRL1, ORAI1, PABPC5, PAPSS1, PEX6, PGS1, PIK3R3, PLCB2, PLCB3, PLCG1, PLXNA3, PPIL1, PPP2R5E, PPP3CB, PPP3R1, PRAP1, PRDM4, PRKACA, PRKCB, PTGS1, RAP1B, RASGRP2, RELA, RHOA, RIN1, SCD5, SERPINF2, SFRP2, SULT2B1, TAB3, TLR1, TNFRSF1A, TNNC1, UQCRC1, WNT3
Column: supp_gr.240093.118_Supplemental_Table_S5.xlsx-C-Unnamed_84
Caption: Supplemental Material

Genes (84): ACADL, ACTB, ADCY5, ADCY6, AGTR1, AKT2, ANAPC11, AVPR2, BIRC5, BMPR1B, BRAF, BUB3, CALM3, CALML3, CAMK2B, CCND3, CDC20, CDC42, CDH5, CMPK2, CNGB1, COL1A2, COL9A3, COX6C, CPB2, CREB3, CYSLTR1, DAB2IP, EFNA2, EHHADH, ERBB2, ETNPPL, FGFR4, FZD6, G6PC1, GABRA5, GABRB1, GBP2, GNA11, GNAQ, GNAS, GNB4, GRIN2A, GRM5, IGF1, IL17B, IL21R, IL22, ITGAV, ITGB2, ITGB3, ITPR3, KCNJ5, LAMP2, LCK, MAP2K7, MAPK13, MEF2C, NDST1, NFKB1, PDIA3, PEX5, PIK3CA, PIK3R1, PIK3R2, PLA2G4A, PLCB2, POLR2C, PRKD1, PROCR, PRPF38B, PTGES, RAN, RPL39L, RPS6KB2, S1PR4, SHH, SMG5, TJAP1, TNFRSF11A, TNXB, TRAF2, TRPC6, ZFYVE9
Column: supp_gr.240093.118_Supplemental_Table_S5.xlsx-C-Unnamed_85
Caption: Supplemental Material

Genes (83): ACOX3, ACTR3B, ADCY2, ADCY8, ALCAM, ARF1, ATP1B2, ATP2B2, ATP6V1C2, BCL2L1, CACNA1C, CAMK2G, CCNB3, CD74, CFLAR, CSTF3, CXCL10, DGKG, EIF4E1B, ENTPD4, EPHA3, ETNK1, FZD2, FZR1, GBP5, GNAI3, GNAQ, GNG12, GNG8, GNGT2, GPX8, GRB2, GRIN3B, HRAS, IFNA4, IL10RB, IL1B, ITGA6, ITPR1, KAT2B, KCNJ13, KCNQ1, LCK, LPAR1, MAP2K1, MAPK3, MDH1, MKNK1, NGF, NRAS, OXTR, P2RX3, PAK1, PCGF3, PIAS2, PIK3CD, PLA2G12B, PLCB2, PLD4, PPP1CC, PPP1R12C, PPP1R3A, PPP2R5E, PRKAB1, PRKAG3, PRKCA, RAC1, RUNX3, SEC63, SERPIND1, SMAD4, SMAD9, SORT1, SOS1, TBC1D1, THPO, TRA2B, TUBB4A, UGT1A5, VCAM1, WNT7B, XDH, XPOT
Column: supp_gr.240093.118_Supplemental_Table_S5.xlsx-C-Unnamed_86
Caption: Supplemental Material

Genes (83): ACSL6, ADCY4, AKT2, BAX, BMP8A, CACNA1A, CALM3, CAMK2D, CAMK2G, CBLC, CDA, CDK2, CDK4, CELA2A, COL4A5, COX17, CREB3L2, CSNK2A1, CTSW, CUL5, EP300, F2RL2, FBXW11, GNA12, GNAI3, GNB3, GNB4, GNGT1, GRIN2B, HNRNPK, HSP90AB1, IDH1, IDH3A, IL10, IL1R1, IRF9, ITGA5, ITPR3, KCNK9, KCNMB2, KRAS, L1CAM, LAPTM4A, LCK, LCP2, MAGOHB, MAP3K1, MMP7, MTOR, NUP42, OCLN, PDGFA, PDGFD, PFKP, PHKB, PI4K2B, PIP5K1C, PLA2G2C, PLCB1, PLCB2, PLCE1, POLR3H, PPP1CB, PPP3CB, PPP3R1, PRKCB, RIGI, ROCK2, RPS6, RRAGC, RRAS, SEC23B, SELENOI, SLC2A1, SOS1, TGFBR2, TNF, TNFSF9, TRHR, TSC2, WNT10A, WNT2, WNT6
Column: supp_gr.240093.118_Supplemental_Table_S5.xlsx-C-Unnamed_87
Caption: Supplemental Material

Genes (82): ADCY9, ARPC3, ARPC4, ATP6V0E1, BLNK, CACNG7, CCKAR, CCND1, CD4, CLDN22, COL4A5, CPSF4, CXCL3, CXCR2, CYP17A1, DAGLB, DLGAP1, EIF4E, ESAM, FGF2, FZD4, FZR1, G6PC3, GADD45B, GNB1, GNG11, GNPTAB, GP9, GPCPD1, GRIA2, GRK6, HOXB1, IL10, IL2, IL4R, IRAK4, ITGA5, ITPKB, ITPR2, ITPR3, KCNQ2, KSR2, LMAN1, MAP4K3, MCM7, MEF2D, MTOR, NCF2, NFKBIA, P2RX5, PDE1A, PDHA1, PFKFB3, PFKM, PIK3R6, PLCB4, PLG, PLPP3, PPP1CC, PPP1R3F, PPP3CB, PPP3CC, PRKCB, PSEN1, RAF1, RPIA, RPP14, RPS23, RPS6KB2, SEMA3D, SFRP4, SGPP1, SIN3A, SLC25A5, SNRPG, SRC, UBE2I, UBE2Q2, VDAC3, VMP1, WNT2B, WNT3A
Column: supp_gr.240093.118_Supplemental_Table_S5.xlsx-C-Unnamed_88
Caption: Supplemental Material

Genes (79): ADCY3, ADRA1A, AHCY, AP4B1, ATP1B4, ATP6V1A, BCL2, BDKRB2, CALM1, CALML3, CCL2, CCND3, CCR2, CDKN2B, CFTR, CREB3, CSF1, CYBB, CYTH2, DFFA, DGKE, DIO3, EHD4, EPOR, F13A1, FGF8, G6PC1, GABBR1, GABRA2, GABRP, GNB5, GNGT1, GRIA2, HRAS, HRH1, HSD17B8, IKBKB, IL5, IL6, IL9R, ITGB4, LYN, MAP2K1, MAP3K4, MAP3K5, MAPK1, MAPK13, MRAS, NANOG, NEK7, NF2, NRAS, PDHA1, PHKA2, PIK3CB, PIK3R3, PIK3R6, PLCD1, PLXNC1, POP1, PPP1CC, PPP3CC, PREB, PRKCA, PRKCG, RAG2, RASGRP2, RPP25L, RRM2, SCN1B, SENP2, SLC7A7, SNRNP200, SOS2, TALDO1, TNFRSF25, TYMP, UBE4A, WNT8A
Column: supp_gr.240093.118_Supplemental_Table_S5.xlsx-C-Unnamed_89
Caption: Supplemental Material

Genes (77): ADCY4, AGPAT1, AK9, AP3B2, ARPC2, ASIC4, ATP2A3, CACNA1D, CACNG1, CAMK2A, CAPN2, CASC3, CDS2, CEBPB, CHUK, CLDN14, CNGB3, COL4A6, CREB1, CSF2, CTNNBIP1, DAD1, DVL2, FBP1, FOS, FYN, GABRG3, GMPR, GNAI1, GNG4, GRIN2A, GRK2, HK2, HSP90AB1, HTR3A, IKBKB, IL12A, ITGB1, ITPR1, KLRC1, LATS1, MAPK3, MGRN1, MRPL17, MYH10, MYL12A, NDUFS2, NFKBIA, PAK5, PIK3R1, PIK3R3, PLCB4, PLN, PPP1R12C, PPP3R1, PRKACB, PRKCG, PRPF18, RAB8A, RAF1, RB1CC1, RELA, RET, ROCK1, RPS6KA2, RPS6KB1, S1PR2, SGO1, SLC17A8, STX12, SYMPK, TLR5, TNFRSF13B, TNFSF10, TRPM2, TYR, YWHAQ
Column: supp_gr.240093.118_Supplemental_Table_S5.xlsx-C-Unnamed_90
Caption: Supplemental Material

Genes (74): ACIN1, ADCY1, ADCY4, ADCY5, ADCY8, AKT2, ALDOC, ANGPT1, AP1S2, CALR, CAT, CD3E, CDC42, CHUK, COL15A1, COMP, CREB3L1, DAB2, DKC1, DNM2, EIF3E, FZD6, GATA4, GNG13, GNG3, GNG8, GRIN1, GRIN2D, GRIN3B, HERC2, HSP90AB1, IKBKB, IL12A, IL6R, ITGAL, ITK, ITPR1, ITPR3, JAK2, LEPR, LMNB2, LSM2, MAP2K2, MAPK8, MT-CYB, NLRP12, NME3, PHKA2, PLCG2, POLR2C, PPIF, PPP1CA, PPP1CB, PPP1R3B, PPP2R5E, PRKAB2, PRKACB, PTDSS2, PTPRC, RAP2C, RAPGEF4, RPS27, SH2B3, SHC1, SHC2, SMO, STAG1, SYK, SYNJ1, TRPC1, VAMP8, VANGL1, VCP, WNT5B
Column: supp_gr.240093.118_Supplemental_Table_S5.xlsx-C-Unnamed_91
Caption: Supplemental Material

Genes (75): ADCY1, ADCY7, ADRA1D, ANGPT2, ARHGEF1, ATM, BAK1, BCL2, BMPR1B, BPNT2, BTRC, CALM3, CALML4, CLDN10, CLOCK, CREB3L4, CTRB1, DOCK1, DUSP16, ELMO1, FBP1, FZD1, FZD2, GAB1, GNA11, GNAS, GNG10, GP1BA, GRIN2A, GRM5, HOMER2, HRAS, IL15, IL23R, ITPR2, JAK2, KIR3DL1, LDLR, LMAN1L, LPAR4, LPCAT1, MAPK11, MAPK14, MDN1, MKNK1, MRPL24, MT-ND5, MYH1, NCBP1, NRAS, P2RY13, PAK4, PAK5, PIK3CA, PIK3R2, PIK3R3, PLCB1, PLCB2, PLCG1, POLR2L, PPP2R5D, PRKAB1, PRKACA, PSEN2, PTK2, PYM1, RAP1A, RELB, SDHD, SH3GLB1, SLC8A1, SOST, TBK1, TOLLIP, UCP1
Column: supp_gr.240093.118_Supplemental_Table_S5.xlsx-C-Unnamed_92
Caption: Supplemental Material

Genes (69): ABCB11, ACTB, ACTG1, ADCY8, ADORA3, ALYREF, ANAPC13, AP4E1, APC, ATF4, ATP6V0E2, BRAP, CALM3, CCL19, CCL26, CD40LG, CHRNB2, CSTF2, CTBP2, DNAJB2, DPYS, DUSP6, DVL3, FBLL1, FBXO5, FOS, GART, GNG5, GRIN2B, HDAC2, HOMER1, HRAS, HTR5A, IFNAR2, IFNB1, IFNGR2, IL2RA, JUNB, KRAS, LPAR3, LTB, MAP2K2, MAPK1, MDM2, MRPL9, MTMR7, MTNR1B, MYH11, NRCAM, PABPC1L, PIGQ, PIK3CB, PIK3R1, PIK3R3, PLA2G5, PLCB1, PPP1CA, PPP2R3C, PRKAA1, PRKCA, PTGER2, RAB3D, RASGRP1, SEMA5B, TBK1, TJP2, TRIP10, VIPR1, XIAP
Column: supp_gr.240093.118_Supplemental_Table_S5.xlsx-C-Unnamed_93
Caption: Supplemental Material

Genes (68): ACTB, ADCY2, ADCY3, ATP5PO, BCAR1, BRCC3, CALM1, CAMK2A, CAMK2G, CCND3, CDC6, CLDN23, CPEB1, CRKL, CTSA, CXCL9, DDX46, DEGS1, E2F2, EFNA3, ENTPD2, FADD, FGF14, GABRG2, GEMIN4, GNA12, GSK3B, HTR2A, IL2RA, ITGA6, ITGAL, ITPR2, KCNJ3, KIT, MID1, MS4A2, MYLK2, NDUFB10, NLK, OPRM1, PARP1, PDGFRB, PIK3CA, PIK3CG, PIP4P1, PISD, PLCB4, PLCG1, POLR3H, PPP2R1A, PPP2R3A, PRKACA, PRKCA, PRL, PTGS1, RAC1, RAF1, RELA, SDHA, SIRT1, SLC2A1, SVIP, TNF, TNFRSF10B, VEGFC, WNT7A, WNT9B, YWHAH
Column: supp_gr.240093.118_Supplemental_Table_S5.xlsx-C-Unnamed_94
Caption: Supplemental Material

Genes (69): ACTB, ACTG1, ADCY9, ATP1A1, ATP2B4, BIRC2, BIRC3, BUB1B, CALML3, CAMK2A, CAMK2B, CCL4, CFTR, CHRM4, CREB3L2, CRK, DNAJB11, EIF4E1B, EPHA7, FGF10, FGF13, FGF5, GNA13, GNAQ, GPAT2, HTR1A, IFNA13, IFNA6, IGBP1, INPP5K, ITGB1, ITPKC, KLF4, LAMP1, MAPK10, MAPK13, MAPK14, MARVELD2, MPL, MT-ND4L, NAPEPLD, NFKBIA, NUP50, PIK3CB, PIK3R1, PIK3R2, PLCB3, PLCB4, PRKACB, PTPN1, RPE, RPL3L, RRAS, RRM2, RXRG, SHC1, SHC3, SOCS3, SOS1, SOX17, SPP1, SRSF5, SYK, TBL3, TBXA2R, TLR2, TRAF3, TUBB4A, WTIP
Column: supp_gr.240093.118_Supplemental_Table_S5.xlsx-C-Unnamed_95
Caption: Supplemental Material

Genes (67): ACTG2, ADCY6, AFDN, AK8, AKT3, AVPR1A, BAD, BMP8B, CAMK2A, CDC14A, CDC26, CDKN2D, CERS4, CHD8, CLTB, COX6B2, CTSH, CTSL, DUSP10, ERBIN, FCGR1A, GNAI2, GNG10, GNG13, GNG2, GNG7, GRM1, GYPA, IFNAR2, IFNGR2, IKBKB, IL1RAP, IL6, KCNQ5, LMNA, LPAR2, MAP2K6, MAPK1, MMP2, MYH7, MYLK2, NFKBIB, NRXN3, PDGFC, PHKA1, PI4K2A, PIK3CD, PLA2G10, PLA2G4C, PLB1, PLCG1, PNN, PPP2R3C, PPP2R5D, PRKAA1, PRKAA2, PRKAG2, PRKG2, PRSS2, RPL30, SEC24D, SMNDC1, SRRM1, SSH1, TPI1, WDR36, WNT8B
Column: supp_gr.240093.118_Supplemental_Table_S5.xlsx-C-Unnamed_96
Caption: Supplemental Material

Genes (68): AAAS, ABCC1, ADCY1, ADCY5, AKT2, AKT3, ATF4, ATP2A2, BAX, BRAF, CCN2, CCNE1, CD38, CHRM5, CHST10, CPSF1, CSNK2B, CTSB, CXCR4, CYC1, DLG4, DRD1, DYNC1LI2, EGF, EGLN2, FGF12, FKBP5, FZD8, GNG3, GNG4, GUCY1A1, HHIP, IFNA14, IL1RAP, IL6, LAT, MAP2K1, MAP2K2, MAPK7, MRPL10, NCOA1, NPY1R, PDGFRB, PECAM1, PIK3C2A, PIK3CA, PIK3R3, POLD3, PPP1CA, PPP2CB, PPP2R1A, PRKACA, PRKAG1, PTPN13, RAB11FIP4, RAB33B, RHOA, RHOBTB1, RRAS2, SDHB, SHARPIN, SNRPD1, SOCS3, TLR3, TRPC4, UPRT, VEGFC, WNT5A
Column: supp_gr.240093.118_Supplemental_Table_S5.xlsx-C-Unnamed_97
Caption: Supplemental Material

Genes (70): ADRA2C, AGPAT4, AKT3, ATG16L1, ATP2B1, ATP4B, BRK1, CALML4, CBL, CCR2, CD99, CDC25B, CLCA2, CLDN14, CLDN15, CREB3L3, CUL4B, CXCL2, EDNRA, EIF4E, EPHB6, FGF17, G6PC1, GABRR3, GNB2, GNG11, HCN2, IFNAR2, IRF5, ITPR3, KCNJ2, MAP3K4, MAPK11, MET, MT-ND4L, MYL6, MYLK2, NAGA, NOS3, NPPB, OS9, PDE6H, PDHB, PIK3R2, PLCB2, PLCB3, PLCB4, PLK3, PPP3R2, PRKCA, RAF1, RASGRP3, RPL15, SF3A3, SLC16A2, SMAD3, SOCS2, SSU72, STAT3, TEC, TGFBR2, TK1, TRAF1, TRPV4, TSC2, TYROBP, WASHC3, WNT16, WNT4, XPO1
Column: supp_gr.240093.118_Supplemental_Table_S5.xlsx-C-Unnamed_98
Caption: Supplemental Material

Genes (65): ACTA2, ADCY1, ADCY6, AKT2, APC, APLN, ARRB2, ASIC3, ATG4A, ATP1A2, BID, BNIP3, CACNA1H, CALM2, CALML3, CCL26, CHRM1, CHUK, CMPK2, COL2A1, DDX20, DLAT, DLX5, DUSP4, DYNC1H1, EXOC7, F2R, FYN, GABRG2, GGA2, GNB2, GNG12, HCAR1, HSPA1B, IGF1, IL3RA, IL6ST, LCP2, MAP2K5, MMP9, MRAS, MTOR, MYH14, NAMPT, NDUFS3, NFKB2, NOS3, NRP1, ORC5, PIK3R3, PIM1, PIP5K1C, PLCB2, PLCG1, POLR3D, PPP2R1B, PPP2R5C, PPP3R2, RBX1, RPLP1, RPP25, SLC38A9, SMAD2, SRSF10, UCK2
Column: supp_gr.240093.118_Supplemental_Table_S5.xlsx-C-Unnamed_99
Caption: Supplemental Material

Genes (65): ACVR1, ADCY5, ADRA1A, ADRA1D, ATP6AP1, CAMK2G, CAT, CLDN10, CLDN15, CREB3L3, CREBBP, DAGLA, DIO2, DLG4, DUSP3, EIF2AK3, ENTPD3, GABRP, GNAI1, GNG7, GRM6, GUCY2D, HOMER2, HRAS, HYOU1, IL17B, KCNMA1, KRAS, LPAR2, LY96, MADCAM1, MAP3K1, MAPK1, MAPK13, MAPK3, MT-ATP6, MYL11, NEU1, NFKB1, NFKBIA, PAK6, PDGFD, PER3, PFKFB3, PIK3CA, PIK3CG, PIK3R3, PLD1, PPP1CB, PPP2R5E, PRKACA, PSD2, PYCARD, RAPGEF3, RPL35, RPP21, SAE1, SLC6A4, SOCS3, SOS2, STAT1, TGFBR1, VHL, WBP11, WNT9A
Column: supp_gr.240093.118_Supplemental_Table_S5.xlsx-C-Unnamed_100
Caption: Supplemental Material

Genes (57): ACP5, ACTB, ADCY6, ADCY9, AK8, AKT3, ALDH6A1, AMY2B, ANGPT4, ARAF, ATP6V1G1, CAB39, CCL19, CD3D, CHRM3, CLDN22, CRB2, CRHR1, DUSP8, ERN1, FGFR2, GATA4, GNAI1, GNGT1, GRIA3, IRAK1, ITGA4, ITPKA, KIT, MAD2L1, MAP2K3, MAP3K14, MT-ND6, MYLK4, PDPK1, PIK3CA, PIK3CB, POLR3GL, PPP1CC, PPP2CB, PRKAG1, PRPF3, PSEN1, PTGS2, RANBP2, RAP1A, RAPGEF4, RASSF5, RIPK1, RPS6KB1, SEMA4D, SOCS4, SSR2, TCF7L1, TGFB2, UBE3C, YWHAZ
Column: supp_gr.240093.118_Supplemental_Table_S5.xlsx-C-Unnamed_101
Caption: Supplemental Material

Genes (56): ACTG1, ADCY7, AKT1, AKT3, ATF2, BMI1, CACNG6, CALCRL, CD4, CFLAR, COX4I1, CREBBP, CTSD, CTSZ, EIF2S2, F2R, FGF17, FGF18, FZD3, GATA3, GNB5, GNG7, GRIA3, GRIN1, GRIN2C, GSK3B, HOMER3, IFNA5, IFNA7, IL7R, ITGA2, KRAS, LRRC4B, NCF2, NOTCH3, NPFFR2, NT5E, PDHA2, PIK3R1, PLXNB1, PPP2R5C, PRKCB, RAF1, RNF7, RPL36A, RPS6KB1, SEL1L, SERPINE1, SF3B6, SHC1, SMC1B, SRC, STK11, TNFRSF1A, UGP2, ZAP70
Column: supp_gr.240093.118_Supplemental_Table_S5.xlsx-C-Unnamed_102
Caption: Supplemental Material

Genes (61): ACIN1, ADCY5, ADCY6, ADCY9, ARF5, ATF6B, ATP6V1B1, BIRC3, BOC, CALML4, CD276, CDKN1A, CLDN7, CUL1, CYFIP2, ECSIT, EFNA1, ELOC, FGA, FOXO1, FZD7, GNAI1, GNG7, GZMB, HK1, HSPA1L, IGF1, IGF1R, IL5RA, IL6ST, ITPR3, JAG2, KCNJ8, KRAS, LCK, LDHC, MAP2K1, MAPK9, MRPS5, MT-ND1, MYL9, MYLK3, NAGPA, NT5C3B, OPRD1, RAF1, RAP1B, RPP30, RPP38, SHC1, SHC3, SLC17A8, SMAD3, SPDYA, SPHK1, SPP1, SSTR4, TNC, TUBA1C, XIAP, YWHAE
Column: supp_gr.240093.118_Supplemental_Table_S5.xlsx-C-Unnamed_103
Caption: Supplemental Material

Genes (61): ADCY5, ANAPC1, AP1M2, ATP6V0A2, BIRC2, BMP4, CALM1, CAMK2D, CLDN20, CLDN4, DRD2, EPHA4, FGF6, GNB2, GNRHR, GSK3B, HERPUD1, HTRA2, IDH3G, IGF1, IKBKB, IMP3, INHBE, IQSEC1, KDR, MAGOHB, MAP2K2, MAPK11, MAPK13, MAPK7, MCM2, MS4A2, MT-CO2, MT-ND5, MYL3, PDE1B, PDPK1, PIK3CD, PLA2G4C, PLN, POLR2B, PPARD, PPP1CA, PPP1R12C, PRKCB, PRKCQ, RIMS1, RPL18A, RYR2, SHC4, SLC12A2, SREBF1, SYVN1, TGFB1, THOC3, TNFRSF1B, TRAF6, TRPM2, VASP, VEGFA, WNT11
Column: supp_gr.240093.118_Supplemental_Table_S5.xlsx-C-Unnamed_104
Caption: Supplemental Material

Genes (57): ABLIM1, ATM, ATP2B1, BMP7, CALML4, CAMK2A, CDKN1B, COX17, CPT1C, CSF2, CTNNA2, CTNNB1, CTPS1, DGKI, GCK, GLI3, GLYCTK, GNAI1, GNAQ, GNG5, GSK3A, HCLS1, IL2, ITGB6, JAK3, KCNMA1, MAP2K5, MED12L, MT-ND2, MYL2, NFKBIA, PARD6G, PDE3B, PFN2, PIAS4, PLA2G4C, PLCB1, PLK1, POU5F1, PPP3CC, PRPF8, PSAP, RAB5C, RAC1, RIPK2, RPS17, RRAGA, SKP2, STING1, STK4, TBXAS1, THBS3, TNFRSF21, TPR, UBE2U, UFD1, YWHAG
Column: supp_gr.240093.118_Supplemental_Table_S5.xlsx-C-Unnamed_105
Caption: Supplemental Material

Genes (57): AKT1, AP3S2, ATP2A2, ATP6V1H, B4GALT7, CALM2, CALML4, CCND1, CCR10, CDK2, CHUK, CNTN1, COL1A1, COL3A1, COX7B2, CRYAA, CSF2RB, DGKD, DNAJC6, EFTUD2, FGFR2, GLRA1, HADHA, HIF1A, HTR1F, IFNAR1, IL17A, IL1A, IL3, INHBE, INSR, JAG1, KCNU1, MAPK12, MED12, NFATC1, NTRK1, PIK3CB, PIK3CD, PIK3R2, PLA2G4C, POLR3A, PPP1R1B, PPP2R2A, PRKCA, PRKCG, PTPRR, RAB13, RBX1, ROCK1, RPL36, RRM1, SEH1L, SLC25A4, SLC2A4, SMAD2, SSH2
Column: supp_gr.240093.118_Supplemental_Table_S5.xlsx-C-Unnamed_106
Caption: Supplemental Material

Genes (55): APAF1, APC, ARHGEF4, ATP6V1B2, CAMK2D, CLDN11, CPEB2, CREB5, CXCL10, DDIT3, DKK1, EIF4B, FBXO32, FLCN, FLNB, FLT1, GIPR, GNA14, GNG5, GNG7, GRB2, GRIA3, HMOX1, HSD17B10, IL18R1, LYN, MYL10, NCOA3, NPC1, ORC1, PDE3B, PDGFB, PIK3CA, PLA2G4D, POLR2I, PPP1CC, PPP2CB, PPP2R3A, PPP2R3C, PRKACA, PRKCI, PRLR, PTK2, RELA, RPS12, RYR1, SEC13, SEMA4A, SF3B5, SLC9A1, TGFB3, TLR4, TUBB1, UBE2L6, ZAP70
Column: supp_gr.240093.118_Supplemental_Table_S5.xlsx-C-Unnamed_107
Caption: Supplemental Material

Genes (52): ACVR1C, ADCY1, AGA, ATG2B, BIRC6, CALM2, CAMK2D, CASP12, CDC25C, COL6A3, CREB3, DGKZ, ECHS1, EGFR, EIF1, ENPP3, EPB41L4B, G6PC2, GNG5, GRB2, ICOSLG, KCNJ5, LTA, MAP2K1, MAP2K2, MYL2, NCR1, NDUFA5, PI4KB, PIK3R1, PIK3R2, POP4, PPP1CB, PPP1CC, PPP2R2C, PPP3R1, PRPF6, PTGER2, PTGFR, RAD23A, RASGRF1, RHOA, RHOH, RPL19, RXRG, SGK3, SLK, TAAR1, THBS1, TRPC3, TUBA1C, VPS45
Column: supp_gr.240093.118_Supplemental_Table_S5.xlsx-C-Unnamed_108
Caption: Supplemental Material

Genes (55): ACOT8, ADCY5, ADIPOQ, ADRB1, AKT1, AMBRA1, APBB1IP, ARSG, AVP, CALM2, CCNE1, CHRNA2, CTNNB1, CTSO, CXCR1, EP300, FAS, FBL, FGF9, FLT1, FZD10, IFNGR1, IGF1, ITGB2, ITPR3, JAK1, KCNJ2, LSM3, MAP3K7, MAPK13, MAPK3, NDUFAB1, NOX1, NPR2, NTRK2, PAK3, PDE4B, PDGFRA, PIK3R2, PLCB3, PPP1CB, PRKCE, RAC3, RHOA, RPL21, SLC1A3, SREBF1, STAG2, TIAM1, TKFC, UBQLNL, VASP, VCAM1, VDAC3, WWP1
Column: supp_gr.240093.118_Supplemental_Table_S5.xlsx-C-Unnamed_109
Caption: Supplemental Material

Genes (52): ACAT2, ADCY5, ADRA2C, AKT3, ATF6B, CACNB4, CAMK4, CAPZA2, CDC23, COX6A1, CREB5, CRNKL1, CXXC4, F11R, FCER1G, FGFR3, FN1, FZD10, GGA3, GNG5, HOMER3, IL22RA1, LIMK2, LRRC4C, MAGED1, MAP2K2, MAPK3, MED13, NMD3, NPY4R, OSCAR, PDE4D, PDPK1, PIAS3, PIK3CD, PIK3R5, PLA2G12A, PPP2CB, PRKAR1B, RAB14, RAF1, RAP1B, RRAS, SHC2, SLC2A4, TGFB1, TNFRSF11A, TRNT1, VAV2, VAV3, VWF, YWHAQ
Column: supp_gr.240093.118_Supplemental_Table_S5.xlsx-C-Unnamed_110
Caption: Supplemental Material

Genes (54): ADCY2, ADCY6, ADCY7, ALOX5, ANAPC10, ARHGEF2, BMP2, CACNG3, CACNG6, CALCR, CASP1, CCL5, CDC5L, CERS1, COX7A2L, CTNNB1, DNAJC10, EFNB1, ELAC1, ENTPD5, ESPL1, GLUL, GNG12, GNG5, GNS, IL2RB, IRS1, ITGB3, KRAS, LIPE, LRP6, MAP2K1, MAP2K2, MAPK12, MAPK3, MLST8, MRPL3, MSR1, MYL9, PCGF5, PIK3CB, PIK3CD, PLA2G2D, PLCB1, PLCE1, PPP2R5E, PPP3CA, PRKAG2, PTK2B, RHEB, SDC2, TKT, VAV1, WDR43
Column: supp_gr.240093.118_Supplemental_Table_S5.xlsx-C-Unnamed_111
Caption: Supplemental Material

Genes (50): AKT2, ATG4B, BDH2, BIRC2, CACNB4, CALML4, CAMK2B, CAMK2D, CD247, CDC25B, CDC42, CNTN2, CYBA, EFNA5, F11R, FYN, FZD3, GIT1, GNB2, GP9, IL11, IL2RG, IL6ST, LAPTM5, MAPK1, MAPK11, MAPK9, MEF2A, MRPS9, MYLK, NFATC1, NRAS, NTF3, NUP35, PALS1, PLA2G4C, PNP, PPP2CA, PRKAA1, PRKCA, RAB5A, RAPGEF4, SRSF4, SSR4, TFDP2, TGFBR2, TSC2, UBE4B, UQCRC2, UTP4
Column: supp_gr.240093.118_Supplemental_Table_S5.xlsx-C-Unnamed_112
Caption: Supplemental Material

Genes (52): ACACB, ADCY7, AK1, AKT1, AMFR, AP1S1, ATG12, ATP1B1, ATP6V0E2, BAD, CACNG3, CAMK2A, CLDN7, DDIT4, ENO3, FASN, FGF3, FGF7, FZD7, GNG3, GNGT1, GRIK3, GRIN2A, IFNA2, ITPR1, JUN, KCNJ5, KRAS, MAP2K1, MAPK12, MRAS, MYL9, NAGLU, NEO1, NTSR2, ORC3, PAX6, PLCG2, PPA1, PRKCA, PRKCH, RNF41, RPL37, RPTOR, SIAH1, STK11, TACC3, TLN2, TNFSF14, TUBA1C, WNT16, XIAP
Column: supp_gr.240093.118_Supplemental_Table_S5.xlsx-C-Unnamed_113
Caption: Supplemental Material

Genes (50): ADCY9, ANAPC10, ATP6V1E1, AVPR1B, CACNB3, CAPN2, CLDN2, CLDN20, CUL2, CXCL2, EGF, EXTL2, FYN, GRIN2B, HKDC1, HYAL1, ID2, IGF1R, IL24, ITGAX, KRAS, MAP2K1, MAPK1, MAPK11, MAPK8IP3, MAPK9, MRPL19, MYLK4, NFKBIB, NGFR, NOS3, NOTCH4, NTRK1, PIK3CD, PPAT, PRKCA, PRPF40B, RAB8A, RHOA, ROCK2, RRAS, SEC24C, SLC8A3, SNUPN, TAAR6, TAB1, TGFB3, TUBB, WNT10B, WNT11
Column: supp_gr.240093.118_Supplemental_Table_S5.xlsx-C-Unnamed_114
Caption: Supplemental Material

Genes (54): ADCY5, AGXT, ARPC3, BBC3, CCNE1, CDKN2B, CNGA1, COL6A1, CREB3L4, CWC15, CYP24A1, DDX39B, DVL2, ENPP1, FGG, FOS, FOXO4, GABARAPL2, GDF7, GNAI1, HERC1, IL4, ITGAV, LAT, MAN1C1, MAP3K14, MCM4, MIOS, MRAS, MYC, MYLK, NDUFV1, NECTIN1, NFKB1, NOX3, PDE4A, PLA2G2E, PLCG2, PPARG, PPP2R3C, PPP2R5E, PPP3CB, PPT2, RAC2, RPP40, RPS2, RPS6, RUNX1, S1PR3, SORBS1, SOS2, TGFBR1, TRPV1, ULK1
Column: supp_gr.240093.118_Supplemental_Table_S5.xlsx-C-Unnamed_115
Caption: Supplemental Material

Genes (47): ADCY2, ADCY5, ADSL, AKT3, ARF1, ATP6V0B, BCL2L1, BUB1, CACNB3, CCDC12, CD70, CLDN16, CLDN3, EIF4G2, FBXO2, FGF3, FGFR1, GRIA3, GRIN3A, HK3, HSP90B1, HTR2B, IL15RA, IRS4, ITGA4, KCNJ6, KIDINS220, MAPK3, MRPL14, MTMR4, MYL10, MYLK2, MYLK3, MYLK4, NDUFB10, PAPSS1, PIK3CB, PLCB1, PPP2CB, PPP3CB, PRKAG3, RPS6KA3, SMAD2, TAOK2, TXNDC5, ULBP1, WASL
Column: supp_gr.240093.118_Supplemental_Table_S5.xlsx-C-Unnamed_116
Caption: Supplemental Material

Genes (46): ADCY4, ADPGK, ATP1B1, ATP1B3, ATP6V0E1, AXIN1, CNTNAP2, COMT, COX5B, DERL2, EGFR, FBXW8, FGR, GNG2, GNGT2, GRM4, HGF, IL3RA, JAM3, MAPK10, MAPK3, MAPKAPK2, MEFV, MRAS, NT5C3A, P2RX6, PCK2, PIK3CA, PIK3CD, PIK3R2, PLA2G4E, PLCG2, PPIE, PRKCG, PRR5, PWP2, RAC2, RAP1A, RBL1, RPS18, SCN5A, SHC1, TGFB2, WNT8A, XDH, XPO5
Column: supp_gr.240093.118_Supplemental_Table_S5.xlsx-C-Unnamed_117
Caption: Supplemental Material

Genes (54): ADCY1, ADCY3, ADCY8, ADRA1D, AGTR1, ANAPC7, ASAH2, ATP6V1A, ATP6V1G3, CASP2, CCNA2, CREB3L2, CRKL, CSF1, CSNK2A2, DHX15, EGF, FBXO25, GAB1, GABBR2, GEMIN2, GNA13, GNAQ, GNB1, GRM7, GSK3B, LAMA2, LAMP2, LIF, MAP2K2, MAPK14, MCL1, MCM3, NFKB2, NLGN1, NOX1, OR1D2, PHKG1, POLA1, PPP3R2, PRKCA, RAB8B, RIPK2, RPL22L1, RYR3, SEC61A2, SH3GLB2, SIAH1, SLC18A1, SORT1, SOS1, TNFRSF1B, TPM3, WNT1
Column: supp_gr.240093.118_Supplemental_Table_S5.xlsx-C-Unnamed_118
Caption: Supplemental Material

Genes (49): ABL1, ACTN1, ADCY3, AKT1, ARRB2, ARSB, BNIP3, CALML4, CAMK2D, CDH1, CHUK, CRB1, EDNRA, EIF4E2, FGF23, GNB3, GRPR, HPSE2, HSPA1L, IFNG, IL12A, ILK, LEFTY2, MAPK11, MAPK8, MPZ, MRPL33, NDUFS7, NFKB2, PARD3, PDE3A, PHKA2, PIK3CB, PIK3CG, PIK3R1, PKM, PLCB3, POLR3C, POP1, PPP2R1B, PTPN11, RAB10, RRAGB, RRAS, SEL1L2, SEMA4B, STUB1, TRAF2, XIAP
Column: supp_gr.240093.118_Supplemental_Table_S5.xlsx-C-Unnamed_119
Caption: Supplemental Material

Genes (47): AKT3, ASAH1, ATF2, ATP1B3, AVPR1A, BAD, CAMKK2, CCND2, DNM1, EIF4B, ENTPD8, FGF9, FGFR4, GAB2, GATM, GNAI1, GRB2, GRM1, HRAS, ID1, IFNGR1, IL18R1, IRS1, KCNJ3, LAMA3, LPAR4, MAP3K1, MAPK3, MYH3, NDUFV3, NLRX1, NR4A2, PAK2, PARP2, PFKFB2, PKLR, PKMYT1, PLCB3, PRKAA2, PRKCG, RAPGEF1, SEC61G, SH2B1, SPN, UBE2J2, UNC5D, YWHAZ
Column: supp_gr.240093.118_Supplemental_Table_S5.xlsx-C-Unnamed_120
Caption: Supplemental Material

Genes (43): AKT1, ANAPC11, CACYBP, CAMK2D, CCND1, CCND2, DAPK3, DDC, DHX16, DNAJB1, EGF, FGF21, FZD8, HRH2, IL6R, ITGB3, KCNJ3, KCNJ6, LAMB2, LAMP3, LIMD1, LPAR5, MAGI3, MYL12B, NDUFA10, NFATC1, NME4, PDE1C, PIK3R1, PLCB4, PPP1R12A, PRKCE, RBM8A, RHOA, RNASEL, RPL36AL, TNF, TNN, TRPV3, TUBA1A, UNC5B, VIPR2, WNT5B
Column: supp_gr.240093.118_Supplemental_Table_S5.xlsx-C-Unnamed_121
Caption: Supplemental Material

Genes (45): ADCY9, AMOT, ANAPC7, ATP6V0A4, ATP6V1G3, BIRC2, CAMK2B, CCL3, CD27, CNGA4, CNTF, CREB5, DGKB, EIF4A3, EPHA1, FASLG, GNAQ, GNPDA1, HERC4, HNF4A, HTR1D, IFNGR1, IRS1, ITGA3, ITPKB, KLF2, LPAR3, MAP4K1, PDE1C, PDIA3, PIK3CA, PIK3R1, PIK3R3, PPP1R12B, PPP3R2, PRKACB, PTPRF, RAC3, RBMX, RRAGC, SLC9A1, STAM2, TLN1, TNFRSF10B, WNT8B
Column: supp_gr.240093.118_Supplemental_Table_S5.xlsx-C-Unnamed_122
Caption: Supplemental Material

Genes (48): ADORA1, AGTR1, AKT1, ASIC2, ATP12A, CCL2, CD36, CDC45, CHRNA7, CLDN17, CTSB, CXCR2, EDNRB, EFNA4, FBXW7, FGFR3, FNIP1, FZD5, G6PC1, GDF6, GFAP, GNB5, GNG2, HRAS, HSPA1B, KCNJ5, MAP2K1, MAP4K4, NFATC1, NFKBIE, NTN4, NUP58, PIGM, PIK3CG, POLR1E, PPP2R5D, PRKAR1A, RAF1, RHOA, RNF31, ROCK1, SCARB2, SELL, SFTPD, SLC18A1, UBE2D3, VCL, VEGFA
Column: supp_gr.240093.118_Supplemental_Table_S5.xlsx-C-Unnamed_123
Caption: Supplemental Material

Genes (43): ADCYAP1R1, ASIC5, CD22, CDC16, CDKN1B, CTNNA3, CXCL9, DRD5, EIF2S1, FGF16, FOXO3, GABARAP, GP1BA, HTR7, IDS, IFNA7, INSR, ITPR3, MEF2B, MKNK2, MYL6, NCF4, NDUFS1, NOX3, NTNG1, PFN2, PLD2, POLR1B, PRKAB1, PRKCG, PXN, RAC1, RAPGEF6, RNF5, STRADB, TAAR5, THOC7, TNNT2, TRA2A, UBA2, VANGL2, VPS28, WNT5A
Column: supp_gr.240093.118_Supplemental_Table_S5.xlsx-C-Unnamed_124
Caption: Supplemental Material

Paper: PMC6442391 (part 4 of 6)
